Paper: PMC6176255
Gene lists read by software from the paper's tables and supplementary files (Rummagene). Names were converted to human gene symbols, whatever the organism studied; row order is not kept.

Column: ol-16-05-5697.nxml--Unnamed_1
Caption: the target genes of FAM138B and 10 genes among the target genes of TLX1NB (**Table III**)  lncRNA FAM138B and TLX1NB target geneMYOCPLXNB3ACACBMCCRASGRF1VSIG10LSLC16A7NRGNNRG1TLX1NBLOC340074STON1-GTF2A1LMYL10C10orf27KRT9FAM138B
Genes (6): ADAM30 BAIAP2L2 CRISP1 KRT9 PLXNB3 TP63

Column: ol-16-05-5697.nxml--Unnamed_4
Genes (6): FAM9C KRTDAP NRGN NXPE1 RASGRF1 VSIG10L

Column: ol-16-05-5697.nxml--Unnamed_5
Genes (5): F9 IQCJ MCC MYOC SLC16A7

Column: ol-16-05-5697.nxml--Target_gene
Genes (13): ACACB KRT9 MCC MYL10 MYOC NRG1 NRGN PLXNB3 RASGRF1 SLC16A7 STON1-GTF2A1L TBATA VSIG10L
